Paper: PMC7057932
Gene lists read by software from the paper's tables and supplementary files (Rummagene). Names were converted to human gene symbols, whatever the organism studied; row order is not kept.

Column: or-43-04-1089.nxml--Mutated_genes
Caption: targeted deep sequencing, disagreement on conducting target deep sequencing, known or current evidence of H**IV**  Targeted drugs, the corresponding altered genes, prognosis and toxicity for the 21 patients with BTC receiving standard chemotherapyFANCACDK6SMAD4TP53ARID1APTPN11MAP3K1
Genes (15): SMAD4, PIK3CA, IDH2, RAD50, EGFR, ATM, ERBB4, ATRX, STK11, KRAS, TAF1, FANCA, RB1, VHL, CDKN2A

Column: or-43-04-1089.nxml--Recommended_drugs
Genes (11): MEN1, APC, NF1, TP53, KEAP1, SMAD4, FLT4, FLT3, PDGFRB, BRAF, PIK3R2

Column: or-43-04-1089.nxml--Drug_usage
Genes (9): ARID1B, SF3B1, KMT2C, AXIN1, MYC, PTEN, TP53, BRCA1, SRC

Column: or-43-04-1089.nxml--Dosage
Genes (7): CDK6, MAP3K1, TP53, SMAD4, FANCA, PTPN11, ARID1A
